Paper: PMC12168230
Source: Rummagene, which extracts columns of genes from supplementary tables. Genes are given as human symbols even where the study used another organism, and not in the table's order.

Column: JCSM-16-e13853-s001.docx-0-Gene
Genes (13): ACTA2, FASN, FLT1, GAPDH, GPBAR1, KDR, MYH11, PECAM1, SMTN, SREBF1, TAGLN, VEGFA, VEGFD
